Paper: PMC3559427
Gene lists read by software from the paper's tables and supplementary files (Rummagene). Names were converted to human gene symbols, whatever the organism studied; row order is not kept.

Column: pone.0055254.pdf-7-Pairwise
Genes (7): C2 C3 C4A C5 C6 C7 C9
